Paper: PMC7004123
Source: Rummagene, which extracts columns of genes from supplementary tables. Genes are given as human symbols even where the study used another organism, and not in the table's order.

Column: CGE-97-235-s002.xlsx-All_variants_annotated-RefSeq_Genes_105_Interim_v1_NCBI; CGE-97-235-s002.xlsx-Prevalence-Gene
Caption: to approximately 110:100 000 not associating with pLi, o/e, or DOMINO values (Supporting Information **Table S3**)  Appendix S2. Supporting Information  Click here for additional data file
Genes (253): ABL1, ACTB, ACTN1, ACTN2, ACTN4, ADAM10, ADCY5, AKT3, ANK1, ANK2, APC, ARID1A, ARID1B, ARID2, ASH1L, ATN1, ATP1A3, ATP2A2, ATXN7, BCL11B, BMP4, BMPR2, BPTF, BRAF, BRPF1, CACNA1A, CACNA1B, CACNA1C, CACNA1G, CAMK2A, CAMTA1, CCND2, CDC73, CHD1, CHD2, CHD4, CHD7, COL12A1, COL1A1, COL2A1, COL3A1, COL4A1, CREBBP, CSNK1D, CSNK2A1, CTBP1, CTCF, CTNNA1, CTNNB1, CTNND1, CUL3, CYLD, DAB1, DICER1, DLL4, DNM1, DNMT1, DUSP6, DYNC1H1, DYRK1A, DYRK1B, EBF3, EDNRA, EED, EEF1A2, EEF2, EFEMP1, EFTUD2, EHMT1, EIF4G1, ENG, EP300, ERBB4, ETV6, EYA1, EZH2, FBN1, FBN2, FGF9, FGFR2, FLNC, FLT4, FOXF1, FOXP1, FOXP2, FUS, FZD4, GABBR2, GABRB1, GABRB3, GATA2, GATAD2B, GLI2, GLI3, GNAL, GNAO1, GNB1, GRIN2A, GRIN2B, HCN1, HNF1B, HNRNPA1, HNRNPK, HNRNPU, JAG1, KAT6A, KAT6B, KCNB1, KCNH2, KCNQ2, KCNQ5, KDM1A, KIF11, KIF2A, KIF5A, KMT2A, KMT2B, KMT2D, LEMD3, LGI1, LOX, LRP6, LRRC8A, MAP3K1, MAP3K7, MAPK8IP1, MECOM, MED13L, MEIS2, MEN1, MTOR, MYH11, MYH14, MYH9, MYT1L, NCSTN, NEDD4L, NF2, NFIX, NFKB1, NFKB2, NFKBIA, NIPBL, NOTCH1, NOTCH2, NR2F2, NSD1, NTRK2, P4HB, PACS1, PAX6, PBX1, PDE4D, PDE8B, PDGFRB, PIK3CD, PKD1, PLCG2, POFUT1, POLR1A, PPP1CB, PPP2R2B, PPP2R5D, PPP3CA, PRDM16, PRKAR1A, PRKCG, PRKG1, PRPF3, PRPF31, PRPF4, PRPF8, PTCH1, PTPN11, RAB7A, RAD21, RASA1, RBPJ, RERE, RET, RPS10, RPS7, RUNX2, RYR2, SALL1, SALL4, SATB2, SCN1A, SCN2A, SCN8A, SETBP1, SETD2, SHANK3, SHH, SHOC2, SIK1, SIN3A, SKI, SMAD4, SMARCA2, SMARCA4, SMARCB1, SMARCE1, SMC3, SNAP25, SNRNP200, SOS1, SOS2, SOX10, SOX5, SPTAN1, SPTB, SRC, SRCAP, STAG1, STAT3, STX1B, STXBP1, SYNGAP1, TAB2, TARDBP, TBL1XR1, TBX3, TBX5, TCF4, TEK, TFAP2A, TFAP2B, TGFB2, TGFB3, TNFAIP3, TNFRSF1A, TP63, TRIO, TRIP12, TRPS1, TSC1, TSC2, TTBK2, TUBB3, UBTF, VCP, VPS35, WDFY3, WNT5A, YAP1, YWHAG, YY1, ZBTB20, ZEB2, ZFHX4, ZFPM2, ZMYND11
